Paper: PMC8393454 (part 2 of 3)
Gene lists read by software from the paper's tables and supplementary files (Rummagene). Names were converted to human gene symbols, whatever the organism studied; row order is not kept.

Column: 12985_2021_1643_MOESM1_ESM.xlsx-ATLL-Unnamed_1
Caption: The list of the identified genes in each module is mentioned in Additional file **1**  Additional file 1. List of the identified differential co-expressed modules in ACs, ATLL, and HAM/TSP
Genes (319): ACTB, ACTG1, ACTN4, AIFM1, AIP, ALDOA, ALG8, AP1G1, AP3M2, APBB1IP, APRT, ARAP3, ARFIP1, ARHGAP27, ARPC5L, ARSA, ARSG, ARTN, ASB16, ATIC, ATP5F1A, ATP5MF, BAG3, BCAT2, BCKDHB, BCL7B, BIN1, BUD23, C1QBP, CALR, CCDC12, CCDC86, CCL16, CCL24, CCNC, CCR3, CD3E, CDCA7, CEBPA, CHCHD10, CHD1, CHGA, CHMP7, CHN2, CHST13, CHST7, CLPP, COG4, COL16A1, COL27A1, COPS6, COX15, CRHR1, CRHR2, CRY1, CRY2, CTNNBL1, CYRIB, DDOST, DDX10, DDX20, DGUOK, DHFR, DHH, DHODH, DHTKD1, DHX8, DMAP1, DNAJC9, DNASE1, DYNLL2, EBNA1BP2, EEF1B2, EIF3D, EIF3E, EIF3F, EIF3I, EIF3M, ERF, ESRP2, EVL, EXOC3L2, EYA1, EZR, FBXO21, FEN1, FGF1, FGF3, FHL2, FLNB, FOLR1, FZD9, FZR1, GABPB2, GALR3, GCG, GFRA4, GHSR, GIPR, GLRA2, GNAI2, GNRH2, GPC1, GPC3, GPN1, GPR150, GRIN1, GRIN2A, GRIN2D, GRIN3A, GRPEL2, GSPT2, GTF2H1, GYS1, HCRT, HIF3A, HLA-DOA, HNRNPD, HNRNPR, HRH2, HSP90AB1, HSPA1A, HSPA9, IL1RAPL1, IMP4, IQGAP1, ITGA10, ITGAM, ITPA, ITPK1, KBTBD7, KISS1R, KRTCAP2, LAS1L, LCMT1, LDHAL6A, LEF1, LHB, LMTK2, LPAR5, LSM2, LSM4, LTB4R2, M6PR, MAN1A1, MAPK1, MAPK8, MAPKAPK2, MBIP, MED26, METAP2, MKS1, MORF4L2, MOS, MRPL34, MRPL52, MRPL9, MRPS16, MRPS2, MRPS24, MRPS27, MRPS30, MRPS9, MRTO4, MTHFD1, MYH14, MYOD1, NASP, NCAPD2, NCF4, NDOR1, NDST2, NDUFA10, NDUFB8, NDUFS7, NDUFS8, NDUFV1, NECAP2, NEGR1, NEUROG1, NEUROG3, NOL11, NOL7, NOP14, NPFF, NPY2R, NR3C1, NSA2, NTHL1, NUDC, NUP98, OAZ1, OCIAD2, OR11A1, OR2W1, OR4D2, OR5H1, OR5V1, OXER1, PAK4, PATL1, PDSS2, PELP1, PER2, PFDN6, PHF20, PIP4K2B, PIP4P1, PLAC8, PLEKHJ1, PMAIP1, POLA1, POLD1, POLD4, POLR2I, PPIL4, PPP1CB, PPP1R16B, PPP2R1A, PPP3CB, PRKAG3, PRKCQ, PRLH, PRPF19, PSMB10, PSMB5, PSMB9, PSMC3, PSMD5, PTH2, RAC2, RAD50, RANBP2, RBCK1, RBM28, RBMX, RCHY1, REEP2, RET, REXO4, RGS14, RGS4, RING1, RLN2, RNF220, RNMT, RPF2, RPL14, RPL23, RPL5, RPL7, RPL9, RPS4X, RPS6KA1, RPS6KB1, RPS7, RSL24D1, RTN4RL2, RUNX3, SAR1A, SDCCAG8, SDHA, SEC22C, SEC24B, SEC61A1, SF3A2, SF3A3, SIRT5, SIX5, SLC25A11, SLC2A8, SLC5A2, SLC6A2, SMARCB1, SNAP47, SNAP91, SNRNP200, SNRNP40, SNRPA, SPATA2L, SRP68, SSTR3, STAM, STAU1, STRAP, SYNJ1, SYT11, TAAR2, TAAR5, TACR2, TBXT, TEAD3, TECR, TGFA, THY1, TIMM9, TMEM114, TMT1A, TOMM40, TRIB1, TRIM3, TRIO, TRPC6, TSR2, TTC27, UBE2L6, UBE2N, UQCRFS1, UST, VMA22, VPS36, VWA1, WDTC1, WNT3A, WTAP, XCR1, XRCC3, YWHAH, ZFYVE19

Column: 12985_2021_1643_MOESM1_ESM.xlsx-ATLL-Unnamed_2
Caption: The list of the identified genes in each module is mentioned in Additional file **1**  Additional file 1. List of the identified differential co-expressed modules in ACs, ATLL, and HAM/TSP
Genes (64): ADAP2, ALDH2, ARHGEF10L, ASGR2, C19orf38, CATSPER1, CCDC88A, CD1D, CD33, CD68, CFD, CLEC4A, CLEC4G, CLMN, CPVL, CST3, CST5, CSTA, DSE, EMILIN2, FCAR, FCGRT, FCN1, GASK1B, GLT1D1, IFI30, JDP2, KCTD12, KIF13A, LILRA5, LILRB2, LMO2, LRP1, LST1, LY86, MAFB, MARCO, MPEG1, MRAS, MTHFR, NACC2, NLRP3, P2RY2, PECAM1, PLA2G7, PLXNB2, PTX3, QPCT, RAB20, RBP7, SCPEP1, SERPINA1, SLC11A1, SLC15A3, SLC8A1, SLITRK4, SULF2, TGFBI, TLR4, TNNT1, TSPAN4, TYROBP, VCAN, ZNF629

Column: 12985_2021_1643_MOESM1_ESM.xlsx-ATLL-Unnamed_3
Caption: The list of the identified genes in each module is mentioned in Additional file **1**  Additional file 1. List of the identified differential co-expressed modules in ACs, ATLL, and HAM/TSP
Genes (21): CD1D, CD33, CD68, CFD, CLEC4A, CST3, DSE, FCAR, FCN1, IFI30, LILRB2, LY86, NLRP3, PECAM1, PTX3, QPCT, SERPINA1, SLC11A1, TLR4, TYROBP, VCAN

Column: 12985_2021_1643_MOESM1_ESM.xlsx-HAM_TSP-Unnamed_0
Caption: The list of the identified genes in each module is mentioned in Additional file **1**  Additional file 1. List of the identified differential co-expressed modules in ACs, ATLL, and HAM/TSP
Genes (755): AARS1, ABCE1, ABHD5, ACSL1, ACTL6A, ACTN1, ADA, ADAM8, ADCY4, ADNP2, AGBL1, AGGF1, AKIRIN2, AKR1B1, ALDH18A1, ALDH2, ALKBH5, ALPK1, ANKRD33, ANP32B, AOAH, APEX1, APH1B, API5, APOBEC3A, AQP9, ARAP3, ARHGAP27, ARHGEF3, ARID3A, ARID5B, ARIH1, ARL1, ARL2BP, ARSG, ASF1A, ASGR1, ASXL1, ATP5F1A, ATP5PO, ATP6V0E2, ATP6V1B2, AVL9, B4GALT5, BAG3, BASP1, BAZ2B, BBS2, BCL3, BEND5, BEST1, BID, BIVM, BKGD, BOP1, BRI3, BRIX1, BST1, BTBD10, BTBD6, C17orf75, C1QL1, C3orf70, C5AR1, C7orf25, CA4, CACNA1H, CADM1, CALM1, CALM3, CARD11, CARD9, CATSPER1, CBLB, CCDC66, CCDC92, CCND2, CCNJL, CCPG1, CCT3, CCT8, CD2, CD226, CD247, CD27, CD28, CD300A, CD300LB, CD300LF, CD33, CD3D, CD40LG, CD48, CD5, CD55, CD58, CD6, CD7, CD81, CD93, CD96, CDA, CDC25B, CDC26, CDC37, CDC42EP2, CDC42EP4, CDC7, CDH1, CDK6, CDR2, CEACAM3, CEACAM4, CEBPB, CEBPZ, CFP, CHMP1B, CHST15, CHST7, CHSY1, CIB1, CIDEB, CITED4, CKAP4, CLEC4D, CLEC4E, CLPP, CLSPN, CMPK1, CMTM2, CMTM6, CNTNAP1, COL7A1, COMMD7, CORO1C, CPD, CPEB2, CRABP2, CRISPLD2, CRY1, CSF3R, CSTA, CTBS, CTNNA1, CTSS, CTSZ, CUEDC1, CXCL6, CXXC1, CYB5R4, CYLD, CYP27A1, CYP4F3, CYRIA, CYRIB, CYTH1, DAD1, DARS1, DDIT3, DDX1, DDX18, DEF8, DEK, DENND3, DENND5A, DGAT2, DHRS7, DHRS7B, DKC1, DNAAF11, DNAJA3, DNAJB12, DNAJC24, DNMT1, DNTTIP1, DOCK10, DOCK5, DOK3, DPH2, DPH3, DRAM1, DRC2, DUT, DYNLT3, DYSF, E2F3, ECHDC2, EDF1, EEF2, EGLN1, EHBP1, ELL, ELP3, EML4, ENO3, ENOSF1, ENTPD1, EPHA1, EPHA4, EPHB1, EPRS1, ESYT1, ESYT2, ETS1, ETS2, EVI2A, EVL, EXOC2, EXOSC10, EXOSC9, EZR, F2RL1, F5, FAM131A, FAM53C, FAM8A1, FAR1, FASN, FBL, FBLN5, FBXL5, FBXO15, FBXO21, FCGR2A, FCGRT, FES, FLOT1, FLT3LG, FNBP1, FOS, FOXJ1, FOXO1, FRAT2, FTH1, FYB1, G0S2, GALK1, GALM, GATA3, GCA, GET1, GIMAP5, GIMAP7, GK, GLG1, GLIPR1, GLO1, GLRX, GLS, GNA15, GNAI3, GNB2, GNG10, GNG12, GNMT, GPATCH4, GPD1L, GPR141, GPR18, GPR183, GPRC5D, GPX3, GSK3B, GTF3A, H2AC7, HAL, HAVCR2, HAX1, HBP1, HCFC1, HCK, HEATR1, HEATR5B, HEBP2, HK2, HLX, HMMR, HNRNPA0, HSF2, HSH2D, HSP90B1, HSPA8, HSPBAP1, HSPH1, ICOS, IDH3B, IFNAR1, IFNGR1, IFT38, IKBKE, IL17RA, IL2RB, IL32, IL6ST, IL7R, ILF2, IMPA2, IRAK3, IRS2, ITGAM, ITGAX, ITGB7, ITK, ITM2A, ITM2C, ITPK1, ITPKB, ITPR3, ITPRIP, JMJD8, KANK1, KATNB1, KCNJ15, KCNK12, KDM1A, KIAA1191, KIF5C, KLHDC4, KLHL3, L3MBTL2, LAGE3, LAMP2, LANCL1, LARS1, LAX1, LCMT1, LDHB, LEF1, LIG1, LILRA2, LILRB3, LIN7A, LONP1, LPIN1, LPXN, LRATD2, LRG1, LRP3, LRRC25, LRRC43, LRRC8D, LSM2, LST1, LTA, LTB4R, LY9, MAFA, MAL, MALL, MANBA, MANSC1, MAP3K11, MAP4K1, MAPK1, MAPK1IP1L, MAPK3, MAPK8, MAPK8IP3, MAPRE2, MARCKS, MAST3, MBD6, MBOAT7, MCM6, MEFV, MEGF9, METAP1, METRNL, MFGE8, MFNG, MFSD6, MID2, MKNK1, MLLT11, MLLT6, MMGT1, MMP9, MNDA, MOSPD2, MPHOSPH9, MRPL14, MRPS21, MRPS27, MSC, MSH6, MSRA, MSRB2, MTREX, MTX3, MXD1, MYADM, MYL6, MYO1F, MYO1G, NACA, NACC2, NADK, NAMPT, NAP1L4, NAT10, NBEAL2, NBL1, NCF2, NCF4, NDUFA12, NDUFS3, NECAP1, NEK11, NELL2, NFATC1, NFIL3, NHS, NICN1, NINJ1, NIPAL3, NLRC4, NOC3L, NOL7, NOP10, NOP53, NOSIP, NOTCH1, NPL, NSA2, NSMAF, NSMCE4A, NT5C2, NUAK2, NUCB2, NUMB, NUP88, OGFRL1, ORAI2, OSBPL11, OSM, P2RY13, PABPC4, PADI4, PAG1, PAK1, PANX2, PAQR8, PARP1, PARVB, PBX2, PCSK7, PDIK1L, PDLIM7, PECAM1, PELI1, PELI2, PELO, PFKFB3, PFKFB4, PGD, PGLYRP1, PGM2, PIF1, PIP4P2, PISD, PITPNM2, PLAGL1, PLAUR, PLBD1, PLCG2, PLCL2, PLEKHO2, PLOD1, PLSCR1, PLSCR3, PLXNB2, POLR3GL, PPIH, PPP1R16B, PPP1R3D, PPP1R3F, PPP2R5E, PPP3CC, PPP4R1, PRAM1, PRKCH, PRKCQ, PRMT2IP, PROC, PROK2, PRPF31, PRPS1, PRPS2, PRPSAP1, PSTPIP1, PTAFR, PTEN, PTPN12, PTPN3, PTPRJ, PUM1, PUM2, PWP1, PYCARD, PYGL, QPCT, QTGAL, RAB11FIP3, RAB22A, RAB24, RAB31, RAB32, RAB3IP, RAB40C, RAB5IF, RABEP1, RAF1, RALA, RALGAPA1, RANGAP1, RASGRP1, RASGRP3, RASGRP4, RASSF7, RBM47, RBP7, RCBTB2, RCN3, REM2, RENBP, REPS2, REXO2, RFC4, RGL2, RGL4, RGS18, RGS2, RHOG, RILPL2, RIN2, RIPOR1, RNASEL, RNF135, RNF144B, RNF149, RNF19B, RNF24, ROPN1L, RPGRIP1, RPL12, RPL13A, RPL15, RPL18A, RPL22, RPL24, RPL27A, RPL4, RPL5, RPL6, RPLP1, RPP21, RPS10, RPS17, RPS27A, RPS4X, RPUSD2, RPUSD4, RRAGD, RSL1D1, RXRA, S100A11, S100A12, S1PR1, S1PR3, SALL2, SAMD1, SAP30, SARM1, SBDS, SBF1, SCAMP4, SCNM1, SDCBP, SELL, SERPINB1, SETD1A, SF3A3, SF3B2, SF3B3, SH3PXD2A, SHMT2, SIDT1, SIGLEC5, SIPA1L2, SIRAL2, SIRPA, SIRPB1, SIRPG, SIT1, SKAP1, SKAP2, SLAIN1, SLAMF1, SLAMF6, SLC15A3, SLC15A4, SLC16A3, SLC16A5, SLC22A15, SLC25A44, SLC26A8, SLC27A1, SLC2A4RG, SLC35F2, SLC36A1, SLC40A1, SLC43A1, SLC43A2, SLC45A4, SLC49A4, SLC4A7, SLC6A6, SLC75A1, SLC7A6, SLC9A1, SLC9A8, SLFN5, SMAD3, SMARCA4, SMARCC1, SMC1A, SNN, SNRPB2, SPI1, SPOCK1, SPOPL, SPPL2A, SPSB1, SPTAN1, SPTBN2, SRGN, SRP14, SRRT, SSH2, ST3GAL2, ST3GAL4, ST3GAL6, ST8SIA4, STAT4, STEAP4, STK25, STX11, STX12, STX3, STXBP5, SULF2, SULT1B1, SUPT16H, SUPT4H1, SUSD3, SUV39H1, SUZ12, TACC3, TBL1X, TBXAS1, TC2N, TCF3, TDRD3, TESK2, TGFA, TGM3, THAP11, THOC1, THOC3, THOC5, THOP1, TICAM2, TLE3, TLE4, TLR1, TLR2, TLR4, TLR6, TLR8, TM6SF1, TMBIM4, TMEM116, TMEM150C, TMEM164, TMEM181, TMEM209, TMEM71, TMEM88, TMF1, TNFRSF10A, TNFRSF1A, TOP2B, TOX2, TP53INP1, TPCN2, TPD52L2, TPST1, TREM1, TRIB1, TRIB2, TRIM25, TRPC7, TRPV5, TRRAP, TSEN34, TSHZ3, TSPAN18, TST, TTC39C, TTLL4, TUT4, TXLNA, TYROBP, UBE4B, UBP1, UBQLN4, UBR2, UCKL1, USP10, VGLL4, VNN1, VPS37C, VSIR, WAS, WDR18, WDR54, WDR59, WDR6, WIPF1, WIPI1, XBP1, YARS1, YIPF1, YWHAQ, ZBTB24, ZBTB25, ZBTB4, ZCCHC24, ZDHHC18, ZDHHC3, ZDHHC8, ZMIZ1, ZNF134, ZNF467, ZNF512, ZNF746, ZNF787, ZNF821, ZNF827, ZNF831, ZNF91, ZNHIT6, ZRSR2, ZSWIM6, ZYX

Column: 12985_2021_1643_MOESM1_ESM.xlsx-HAM_TSP-Unnamed_1
Caption: The list of the identified genes in each module is mentioned in Additional file **1**  Additional file 1. List of the identified differential co-expressed modules in ACs, ATLL, and HAM/TSP
Genes (459): AARS1, ABCE1, ABHD5, ACSL1, ACTL6A, ACTN1, ADA, ADAM8, ADCY4, AGGF1, AKR1B1, ALDH18A1, ALDH2, APEX1, APH1B, API5, APOBEC3A, AQP9, ARAP3, ARHGAP27, ARHGEF3, ARIH1, ASF1A, ASGR1, ASXL1, ATP5F1A, ATP5PO, BAG3, BASP1, BBS2, BCL3, BID, BKGD, BOP1, BRI3, BRIX1, BST1, BTBD6, C17orf75, C5AR1, CACNA1H, CADM1, CALM1, CALM3, CARD11, CARD9, CATSPER1, CBLB, CCND2, CCT3, CCT8, CD2, CD226, CD247, CD27, CD28, CD300A, CD300LB, CD300LF, CD33, CD3D, CD40LG, CD48, CD5, CD55, CD58, CD6, CD7, CD93, CDA, CDC25B, CDC26, CDC37, CDC7, CDH1, CDK6, CEACAM3, CEBPB, CEBPZ, CFP, CHMP1B, CKAP4, CLEC4D, CLEC4E, CLPP, CLSPN, CMPK1, CMTM2, CMTM6, CNTNAP1, COL7A1, COMMD7, CORO1C, CPD, CRABP2, CRY1, CSF3R, CTNNA1, CTSS, CTSZ, CXCL6, CXXC1, CYLD, CYP27A1, CYRIB, DARS1, DDIT3, DDX18, DEK, DGAT2, DKC1, DNAJA3, DNAJB12, DNAJC24, DNMT1, DNTTIP1, DOK3, DPH2, DPH3, DUT, E2F3, EEF2, EGLN1, ELL, ELP3, EML4, ENO3, ENTPD1, EPHA1, EPHA4, EPHB1, EPRS1, ETS1, ETS2, EVL, EXOC2, EXOSC10, EXOSC9, EZR, F2RL1, F5, FASN, FBL, FBXL5, FBXO15, FBXO21, FCGR2A, FES, FLOT1, FLT3LG, FNBP1, FOS, FOXO1, FRAT2, FTH1, FYB1, G0S2, GALK1, GALM, GATA3, GCA, GK, GLIPR1, GLO1, GLS, GNA15, GNAI3, GNB2, GNG10, GNG12, GNMT, GPR18, GPR183, GSK3B, GTF3A, H2AC7, HCFC1, HCK, HEATR1, HEBP2, HK2, HLX, HMMR, HNRNPA0, HSF2, HSP90B1, HSPA8, HSPH1, ICOS, IDH3B, IFNAR1, IFNGR1, IKBKE, IL2RB, IL6ST, IL7R, ILF2, IRAK3, IRS2, ITGAM, ITGAX, ITGB7, ITK, ITPK1, ITPKB, ITPR3, KCNJ15, KDM1A, KLHDC4, KLHL3, L3MBTL2, LAGE3, LAMP2, LARS1, LDHB, LEF1, LIG1, LILRA2, LILRB3, LIN7A, LONP1, LPIN1, LPXN, LRATD2, LRG1, LSM2, LTA, LTB4R, LY9, MALL, MANBA, MAP3K11, MAP4K1, MAPK1, MAPK3, MAPK8, MAPK8IP3, MAPRE2, MARCKS, MAST3, MBD6, MCM6, MEFV, MFGE8, MFNG, MKNK1, MMP9, MNDA, MOSPD2, MRPL14, MRPS21, MRPS27, MSH6, MTREX, MXD1, MYL6, MYO1F, NACA, NADK, NAMPT, NAT10, NBEAL2, NCF2, NCF4, NDUFA12, NDUFS3, NECAP1, NFATC1, NFIL3, NLRC4, NOC3L, NOL7, NOP10, NOP53, NOTCH1, NSA2, NSMAF, NSMCE4A, NT5C2, NUMB, NUP88, ORAI2, OSM, P2RY13, PAG1, PAK1, PARP1, PARVB, PECAM1, PELO, PFKFB3, PFKFB4, PGD, PGLYRP1, PGM2, PIF1, PIP4P2, PLAUR, PLCG2, PLOD1, POLR3GL, PPIH, PPP2R5E, PPP3CC, PRKCH, PRKCQ, PROC, PROK2, PRPF31, PRPS1, PRPS2, PRPSAP1, PSTPIP1, PTAFR, PTEN, PTPN12, PTPRJ, PUM1, PWP1, PYCARD, PYGL, QPCT, RAB11FIP3, RAB22A, RAB24, RAB31, RAB32, RAB3IP, RAB40C, RABEP1, RAF1, RALA, RANGAP1, RASGRP1, RASGRP3, REPS2, RFC4, RGL2, RGS18, RGS2, RHOG, RNASEL, RNF135, RNF144B, RNF19B, RPL12, RPL13A, RPL15, RPL18A, RPL22, RPL24, RPL27A, RPL4, RPL5, RPL6, RPLP1, RPP21, RPS10, RPS17, RPS27A, RPS4X, RPUSD2, RRAGD, RSL1D1, RXRA, S100A12, S1PR1, SAP30, SARM1, SBDS, SDCBP, SELL, SETD1A, SF3A3, SF3B2, SF3B3, SH3PXD2A, SHMT2, SIRPA, SIRPB1, SIRPG, SKAP1, SKAP2, SLAMF1, SLAMF6, SLC15A3, SLC15A4, SLC27A1, SLC40A1, SLC4A7, SLC9A1, SMAD3, SMARCA4, SMARCC1, SMC1A, SNRPB2, SPI1, SPOPL, SPSB1, SPTAN1, SPTBN2, SRGN, SRP14, SRRT, SSH2, ST3GAL4, ST3GAL6, STAT4, STX11, STX12, STX3, STXBP5, SUPT16H, SUPT4H1, SUV39H1, SUZ12, TACC3, TBL1X, TCF3, TGFA, THAP11, THOC1, THOC3, THOC5, TICAM2, TLE3, TLE4, TLR1, TLR2, TLR4, TLR6, TLR8, TNFRSF10A, TNFRSF1A, TOP2B, TPD52L2, TPST1, TREM1, TRIB1, TRIB2, TRIM25, TRRAP, TXLNA, TYROBP, UBR2, UCKL1, USP10, VNN1, VPS37C, WAS, WDR18, WDR59, WIPF1, XBP1, YARS1, YWHAQ, ZMIZ1, ZRSR2, ZYX

Column: 12985_2021_1643_MOESM1_ESM.xlsx-HAM_TSP-Unnamed_2
Caption: The list of the identified genes in each module is mentioned in Additional file **1**  Additional file 1. List of the identified differential co-expressed modules in ACs, ATLL, and HAM/TSP
Genes (220): ABHD14B, ABHD15, ABTB1, ADCY3, ADSL, AFG3L2, AMOT, ANKRD17, ANXA6, ARMC9, ARPC5L, ATP5F1B, ATP5PB, BLMH, BMI1, BRF2, C3orf62, CAD, CBR3, CCDC102A, CCNQ, CCT2, CCT4, CD3E, CENPN, CEP55, CHCHD10, CHCHD2, CHCHD6, CLNS1A, CNPY2, COPS4, COQ3, COX17, CROCC, CSE1L, CSF2RA, CSTF2T, CWF19L2, CYP2U1, DAAM1, DCP1B, DCTN2, DCTPP1, DDX24, DEDD2, DERL1, DHRSX, DHX30, DHX35, DNAJB11, DNAJC8, DNAJC9, DNLZ, DPH5, DYNLT2B, EBNA1BP2, EEA1, EIF2B2, EIF3D, EIF3E, EIF3F, EIF3H, EIF3J, EIF3K, EIF3L, EIF4A3, EMG1, FARS2, FBXL7, FBXO31, FBXO38, GORASP2, GOT2, GPN1, GPN2, GRPEL1, GSPT2, GSTK1, HABP4, HADH, HDAC1, HIF1A, HIGD2A, HMGN4, HOXC4, HSPA14, HSPE1, HYOU1, IARS1, ICMT, IGSF8, IL10, IL23A, INTS7, IPO13, KIF20B, LACTB, LCMT2, LILRB2, LRRK2, MANF, MAT2A, MCM3, MDH1, MED24, METAP2, METTL5, MOAP1, MRPL22, MRPL34, MRPL46, MRPL9, MRPS24, MRPS30, MRPS31, MRPS33, MRTFB, MTAP, MTMR3, NASP, NDUFA8, NDUFB11, NDUFB8, NECAP2, NEK1, NFU1, NFX1, NHP2, NUDT6, NUP188, NUP205, NXT1, OCIAD2, ODAD1, P2RX1, PDHB, PFDN1, PGLYRP4, PGRMC2, PHF19, PHOSPHO1, PNPO, POGK, POLE3, PPP1CC, PRC1, PRDX1, PRKCD, PRPF19, PSMA5, PSMB7, PSMC2, PSMG1, PTGER2, PTPRCAP, PVRIG, RABGGTB, RDH10, RECK, REXO4, RFTN1, RGMA, RIOK2, RLIG1, RNF121, RNF13, RP9, RPA2, RPL17, RPL19, RPL27, RPS29, RPS3, RPS5, RRM1, SAE1, SARNP, SDAD1, SEC14L1, SERBP1, SLC25A12, SLC35E3, SNAP23, SNAP47, SNRPG, SOD1, SSR4, SSRP1, ST6GALNAC2, TAF1B, TFB2M, TFE3, TMEM14A, TMEM203, TNFRSF1B, TOMM7, TRA2B, TRAM1, UBE2N, UFSP2, UQCRFS1, USP5, UST, VMA21, WDR12, WDR13, WEE1, YPEL3, ZBTB9, ZFP82, ZFYVE16, ZNF22, ZNF256, ZNF383, ZNF71, ZNF792, ZNHIT3, ZW10, ZZZ3

Column: 12985_2021_1643_MOESM1_ESM.xlsx-HAM_TSP-Unnamed_3
Caption: The list of the identified genes in each module is mentioned in Additional file **1**  Additional file 1. List of the identified differential co-expressed modules in ACs, ATLL, and HAM/TSP
Genes (125): ADCY3, ADSL, ATP5F1B, ATP5PB, CAD, CCT2, CCT4, CENPN, CEP55, CHCHD10, CHCHD2, CHCHD6, CLNS1A, CNPY2, COPS4, COX17, CSE1L, CSF2RA, CSTF2T, CWF19L2, DCTN2, DCTPP1, DDX24, DERL1, DHX30, DHX35, DNAJB11, DNAJC8, DNAJC9, DPH5, EBNA1BP2, EIF3D, EIF3E, EIF3F, EIF3H, EIF3J, EIF3K, EIF3L, EIF4A3, EMG1, FARS2, FBXL7, FBXO31, GOT2, GRPEL1, GSPT2, HABP4, HIF1A, HSPA14, HSPE1, HYOU1, IARS1, IL10, IL23A, KIF20B, LILRB2, LRRK2, MANF, MAT2A, MCM3, MDH1, METAP2, MRPL22, MRPL34, MRPL46, MRPL9, MRPS24, MRPS30, MRPS31, MRPS33, NASP, NDUFA8, NDUFB11, NDUFB8, NHP2, NUP188, NUP205, NXT1, P2RX1, PDHB, PFDN1, PGRMC2, POLE3, PPP1CC, PRC1, PRDX1, PRKCD, PRPF19, PSMA5, PSMB7, PSMC2, PSMG1, PTGER2, REXO4, RGMA, RIOK2, RPA2, RPL17, RPL19, RPL27, RPS29, RPS3, RPS5, RRM1, SAE1, SARNP, SDAD1, SERBP1, SLC25A12, SNAP23, SNAP47, SNRPG, SOD1, SSR4, SSRP1, TFB2M, TNFRSF1B, TOMM7, TRA2B, TRAM1, UBE2N, UQCRFS1, WDR12, ZFYVE16, ZW10

Column: 12985_2021_1643_MOESM1_ESM.xlsx-HAM_TSP-Unnamed_4
Caption: The list of the identified genes in each module is mentioned in Additional file **1**  Additional file 1. List of the identified differential co-expressed modules in ACs, ATLL, and HAM/TSP
Genes (455): AACS, ABCA6, ACADVL, ACSL4, ACTB, ACTG1, ACVR1C, ADAMTS5, AFF1, AFF4, AGPAT2, AGPAT3, AKAP8L, ALDOB, ALG1, AMBP, AMFR, ANAPC7, AP1G1, AP1S1, AP2B1, APH1A, APOBEC3F, ARCN1, ARHGAP30, ARID4B, ARPC1A, ARPC1B, ATF4, ATG4B, ATG9B, ATP1A1, ATP5MJ, BCR, BRD3, BRI3BP, BRMS1, BTN2A1, BTRC, C17orf78, C19orf38, C1orf56, C6orf58, CACNA2D1, CAPN1, CAPNS1, CAPS, CAPZB, CASP2, CASP8, CBX5, CCDC82, CCDC87, CCM2, CCNH, CCS, CCT7, CD151, CD37, CD52, CD53, CD82, CDC14B, CDC42SE1, CDK9, CDKN2AIP, CEP120, CHD4, CHPF2, CHRNA5, CIC, CLASP2, CLEC4M, CLK3, CLPTM1, CNBP, CNN2, CNOT3, CNOT4, CNPY3, COLEC11, COMT, COPE, CORO1A, COX7B, CRISP2, CSF2RB, CSGALNACT2, CTAG1A, CTBP1, CTDSP1, CTSD, CYBA, CYP51A1, DAPK3, DCAF11, DEPDC1, DHX8, DIAPH1, DLG4, DNAJC11, DNAJC5G, DOK2, DPAGT1, DPP7, DPPA5, DRC8, DVL3, EBF1, ECD, ECE1, EHMT1, EIF4G2, EIF4H, EMP3, ENTPD4, EOLA2, EP300, EPB41, ERF, ERGIC1, ERP29, ESS2, F13B, FAF1, FAM177A1, FASTK, FBXO46, FCAR, FCF1, FFAR2, FRAS1, FRG2, FRYL, FUBP3, G3BP1, GAB3, GABRB3, GAD1, GAMT, GAR1, GATD3, GDA, GMEB1, GNG4, GNL3L, GNPTG, GOLGA2, GOLIM4, GOLM2, GPAA1, GPD1, GPHRB, GRN, H1-10, H2AC6, HM13, HNRNPK, HOXB6, HPCA, HS1BP3, HSPBP1, HYDIN, IFI27L2, IKZF3, IL1R2, IL6R, INO80E, INPP5B, IP6K2, IRF2BP2, ITGB3, JAK1, KAZALD1, KCNAB2, KDM6B, KIF3A, KIRREL2, KLHL27, KLRK1, KRI1, KRT33B, LAPTM5, LCE2D, LETMD1, LGALS3BP, LHCGR, LIM2, LIMK2, LLGL1, LMBR1L, LPGAT1, LSM12, LTAP1, LYPLA2, M6PR, MAEA, MAP2K5, MAP3K3, MAP4K3, MAPKAP1, MARK2, MBTPS1, MCRS1, MDFIC, MDM4, MED22, MGAT4B, MICAL2, MKNK2, MON1A, MORC3, MPDU1, MPHOSPH8, MRE11, MRFAP1L1, MRPL20, MRPL4, MRPS34, MRTFA, MSN, MTNAP1, MTX2, MYH1, N4BP2, NCF1, NCK2, NCOR1, NECAB1, NFATC2IP, NFATC4, NFKBID, NFRKB, NFYB, NLRC5, NLRP4, NMNAT1, NMUR2, NPDC1, NUMA1, NUP50, NUP62, NUTF2, OGG1, OGT, OPN3, OPN4, OR12D3, OR51E1, OTOS, PABPN1, PAFAH1B1, PARP10, PASD1, PCDHB7, PCDHGA12, PCGF1, PDE4D, PDGFRA, PDIA6, PGAM1, PHF1, PHF11, PHF5A, PIK3R5, PIM1, PINX1, PIP4P1, PLA2G4D, PLA2G6, PLXNB3, PLXNC1, PODXL2, POLDIP3, POLG, POLR2C, POU2F2, PPFIA2, PPP1CA, PPP2R5D, PRKAR2A, PRKCSH, PRKD2, PRKD3, PRPF6, PRR13, PRR5-ARHGAP8, PSEN1, PSG9, PSMA2, PSMB8, PSMC4, PTGES2, PTP4A3, PXMP4, PYCR2, PYGO2, RAB11B, RAB1B, RAB36, RABGGTA, RAE1, RALY, RANBP6, RASSF1, RASSF5, RBM4, REL, RELA, RERG, REXO1, RFC2, RHOJ, RNF126, RNF148, RNF208, RPL30, RPL7L1, RPL8, RPLP0, RPS6KA3, RPS6KA4, RPS6KB2, RPS6KL1, SAMHD1, SBNO1, SCAND1, SCFD2, SCN2B, SCP2, SDF4, SDR39U1, SEC24B, SERF2, SF3A1, SFXN1, SGK2, SGPP1, SH2B1, SH2B2, SH3BP2, SHFL, SIRT2, SIRT7, SLC16A13, SLC25A1, SLC25A20, SLC28A2, SLC39A3, SLFNL1, SLMAP, SMIM29, SMIM43, SMN1, SNRPD3, SNTG1, SNX5, SNX6, SON, SOS2, SPG21, SPTLC2, SSB, SSH1, SSR2, ST3GAL1, STAT3, STIMATE, STK11, STK16, STUB1, TADA2A, TAF13, TAF1L, TAF6, TAP2, TAPBP, TARBP2, TBC1D10A, TBC1D17, TBC1D22A, TBC1D23, TBC1D5, TCEA1, TECR, THRAP3, TIAM1, TIGD4, TLNRD1, TM6SF2, TMC8, TMED10, TMEM160, TMEM41A, TMEM59, TMEM63A, TMEM63B, TMEM79, TMUB1, TNFRSF25, TNFSF14, TP53, TPD52L1, TPM4, TPST2, TRADD, TRNAU1AP, TRPT1, TSPAN32, TSPO, TUBA1C, TXNRD1, TYMP, TYR, TYSND1, U2AF2, UBAP2, UBE2Z, UBL5, UBL7, UCK1, UNC119, UNC93B1, USF1, USF2, USP33, USP4, VAMP2, VASP, VAV1, VHL, VOPP1, WAC, WASHC2C, WDR1, WDR81, WNT10A, XAB2, XPOT, YTHDC1, ZFP36, ZFP36L2, ZFPM1, ZMAT3, ZMYM5, ZNF257, ZNF320, ZNF326, ZNF408, ZNF414, ZNF549, ZNF655, ZNF664, ZNF718, ZXDC

Column: 12985_2021_1643_MOESM1_ESM.xlsx-HAM_TSP-Unnamed_5
Caption: The list of the identified genes in each module is mentioned in Additional file **1**  Additional file 1. List of the identified differential co-expressed modules in ACs, ATLL, and HAM/TSP
Genes (225): ACTB, ACTG1, AFF1, AFF4, AGPAT2, AGPAT3, ALDOB, AMFR, ANAPC7, AP1G1, AP1S1, AP2B1, APH1A, ARCN1, ARHGAP30, ARID4B, ARPC1A, ARPC1B, ATF4, ATP1A1, BCR, BRMS1, BTRC, CAPZB, CASP2, CASP8, CBX5, CCM2, CCNH, CCS, CCT7, CD52, CD53, CDK9, CHD4, CLASP2, CNBP, CNN2, CNOT3, CNOT4, COPE, CORO1A, CSF2RB, CTBP1, CTSD, CYBA, CYP51A1, DHX8, DIAPH1, DOK2, DPP7, DVL3, EBF1, EHMT1, EIF4G2, EIF4H, EP300, EPB41, FAF1, FCAR, FCF1, FFAR2, G3BP1, GAD1, GAR1, GNG4, GNL3L, GOLGA2, GPD1, GRN, H2AC6, HM13, HNRNPK, HSPBP1, IKZF3, IL1R2, IL6R, INO80E, INPP5B, IP6K2, ITGB3, JAK1, KCNAB2, KDM6B, KIF3A, KLRK1, KRI1, LAPTM5, LHCGR, M6PR, MAP2K5, MAP3K3, MAP4K3, MARK2, MBTPS1, MCRS1, MDM4, MED22, MKNK2, MRE11, MRPL20, MRPL4, MRPS34, MRTFA, MSN, MYH1, NCF1, NCK2, NCOR1, NFATC2IP, NFKBID, NFRKB, NFYB, NMUR2, NUMA1, NUP50, NUP62, NUTF2, OGG1, OGT, OPN3, OPN4, PABPN1, PAFAH1B1, PASD1, PDGFRA, PDIA6, PGAM1, PHF1, PHF5A, PIK3R5, PIM1, PINX1, PIP4P1, POLDIP3, POLR2C, POU2F2, PPFIA2, PPP1CA, PPP2R5D, PRKAR2A, PRKCSH, PRPF6, PSEN1, PSMA2, PSMB8, PSMC4, PTGES2, PYGO2, RAB11B, RAB1B, RAB36, RABGGTA, RAE1, RALY, RASSF1, RASSF5, RBM4, REL, RELA, REXO1, RFC2, RHOJ, RNF126, RPL30, RPL7L1, RPL8, RPLP0, RPS6KA3, RPS6KA4, RPS6KB2, SAMHD1, SEC24B, SF3A1, SH3BP2, SIRT2, SIRT7, SMN1, SNRPD3, SNX5, SNX6, SOS2, SSB, SSR2, STAT3, STK11, STUB1, TADA2A, TAF13, TAF1L, TAF6, TAP2, TAPBP, TBC1D5, TCEA1, THRAP3, TIAM1, TMED10, TMEM63A, TMUB1, TNFRSF25, TNFSF14, TP53, TPD52L1, TPM4, TRADD, TRNAU1AP, TUBA1C, TXNRD1, U2AF2, UBE2Z, UBL7, USF1, USF2, USP33, USP4, VAMP2, VASP, VAV1, VHL, WASHC2C, WDR1, XAB2, XPOT, ZFPM1
